Paper: PMC11331113
Source: Rummagene, which extracts columns of genes from supplementary tables. Genes are given as human symbols even where the study used another organism, and not in the table's order.

Column: pnas.2402903121.sapp.pdf-13-PTN
Genes (50): SLURP1, GDF15, IL12B, WNT4, WNT2, PF4, PSPN, FGF18, IL1A, TNFSF13, CXCL16, BDNF, SPRED3, TRIP6, LTBP4, IL1B, SOCS5, CXCL10, AREG, WNT5A, CCL22, EBI3, CSF2, TGFB3, IL10, FGF1, CXCL14, CTF1, TIMP1, IL33, PGF, BMP8A, BTC, TNF, CMTM6, MST1, KITLG, TNFSF12, HBEGF, CCL4, IL11, TGFA, NGF, GMFG, IL27, GDF11, GDF3, CCL2, IL17D, CMTM8
